Gene lists read by software from the paper's tables and supplementary files (Rummagene). Names were converted to human gene symbols, whatever the organism studied; row order is not kept.

Genes (21): APOLD1, BCL6, BTG1, CCN2, CCNG2, INKA2, IRF7, KIF1B, KLF10, KLF6, KLHL24, MYLIP, PCMTD1, PHLDA1, PNPLA8, RSRP1, SAT1, STK31, TAF9, TXNIP, ZBTB1
Column: 1471-2121-9-6-S4.xls-4a-Additional_file_4a_-_Predicted_FOXO_binding_sites_in_the_genes_that_were_up-regulated_after_2_and_4_hours_of_PI_3-kinase_inhibition
Caption: growing T98G cells were transiently transfected with a plasmid expressing a Flag-tagged FOXO3a-AAA mutant [**4**]  Additional file 4Predicted FOXO and NFκB binding sites in the genes that were either up- or down-regulated after PI 3-kinase inhibition  Click here for file

Genes (18): AMIGO2, BDNF, CCL2, CCND1, EDN1, F3, FST, G0S2, GABPB2, IGFBP5, IL7R, MAT2A, NAV3, PLAU, PTX3, RGS20, STC2, TSLP
Column: 1471-2121-9-6-S4.xls-4b-Additional_file_4b_-_Predicted_NFkB_binding_sites_in_the_genes_that_were_down-regulated_after_2_and_4_hours_of_PI_3-kinase_inhibition

Genes (184): ADAMTS1, AEN, AKR1B10, ALDH1A3, ALYREF, AMD1, AMIGO2, APOLD1, ATP13A3, ATP1B1, BAG2, BCL6, BDNF, BNIP3L, BTG1, CAMLG, CCN2, CCND1, CCNG1, CCNG2, CDA, CDC45, CDC6, CDKL3, CEBPD, CEMIP, CENPK, CEP41, CGGBP1, CIRBP, CLK1, COL1A2, CPA4, CSGALNACT2, CXCL12, CXCL3, CYP1B1, CYTH2, DAAM1, DCK, DIO2, DKK1, DNAJA1, DUSP4, DUSP6, DYNLL1, EDN1, EED, EEF2, EIF5A, ELOC, EMP1, EPOR, EXOSC9, F3, FAM216A, FEN1, FGF2, FNBP1, FOXF1, FRK, FST, G0S2, GABPB2, GADD45B, GAR1, GBP1, GBP3, GDF15, GJA1, GLIPR1, GPR19, GRIK1, HAT1, HBP1, HNRNPD, HNRNPH3, HSPA1A, HSPB8, HSPE1, ID1, IER3, IGBP1, IGFBP3, IL7R, INKA2, IRF6, IRF7, IRS2, KDM5B, KIF1B, KLF10, KLF6, KLHL24, KRT10, LRRC17, LTV1, MAP1LC3B, MARF1, MAT2A, MCM10, MCM2, MCM4, MCM6, MEST, MLLT11, MMP3, MRPL15, MSMO1, MT1E, MXD3, NBR1, NCOA7, NFAT5, NFE2L3, NOP53, NOP56, NPTX1, NTF3, NXT1, OGA, OSER1, P2RY13, PAIP2, PAK1IP1, PCMTD1, PGD, PHLDA1, PITX2, PLAU, PLEC, PLK2, PNMA1, PNPLA8, PPIF, PPIL1, PRIM1, PRMT2, PTRH2, PTX3, RBKS, RCAN1, RGS2, RGS20, RRAGC, RSRP1, RTN4IP1, SAT1, SCG5, SDCBP, SDF2L1, SEC24B, SERPINH1, SERPINI1, SIRPA, SLC16A3, SLC25A6, SLU7, SNRPD1, SQSTM1, SRSF2, SRSF3, SRSF7, STC2, STEAP1, STK31, TAF9, TFPI2, TIGAR, TIMM21, TIMM8A, TNFRSF11B, TNKS, TNNC1, TOM1, TRIM16, TRIM4, TSC22D1, TSLP, TXNIP, TXNRD1, VRK1, ZBTB1, ZFAND5
Column: 1471-2121-9-6-S1.xls-Sheet1-Unnamed_1
Caption: down-regulated following 2 and 4 hours of PI 3-kinase inhibition are summarized in Table **1**  Additional file 1Expression changes arising after 2, 4, and 8 hours of PI 3-kinase inhibition  Click here for file

Genes (24): APOLD1, BCL6, BTG1, CCN2, CCNG2, CLK1, GADD45B, ID1, INKA2, IRF7, KIF1B, KLF10, KLF6, KLHL24, MT1E, PCMTD1, PHLDA1, PNPLA8, RSRP1, SAT1, STK31, TAF9, TXNIP, ZBTB1
Column: 1471-2121-9-6.nxml--Up-Regulated_Genes
Caption: of FOXO and the 18 identified as targets of NFκB are summarized in Table **7**  FOXO and NFκB regulated genesFOXO Target GenesATROGIN-1BCL6BTG1CCNG2DDIT3/CHOPKIF1BKLF6KLHL24TXNIPZBTB1NFκB Target GenesAMIGO2BDNFBIRC3/cIAP2CCL2CCND1EDN1-site IEDN1-site IIF3-site IF3-site IIFSTG0S2GABPB2IGFBP5IL7R-site IIIL7R-site IMAT2A-site IMAT2A-site IIPLAUPTX3RGS20STC2TNFRSF11B/osteoprotegerin

Genes (49): AEN, AMD1, AMIGO2, ATP13A3, BAG2, BDNF, CCL2, CCND1, CXCL3, CYP1B1, DCK, DIO2, DKK1, EDN1, F3, FGF2, FST, G0S2, GABPB2, GAR1, GBP1, GBP3, GLIPR1, GPR19, GRIK1, IGFBP5, IL7R, LTV1, MAT2A, MMP3, MSMO1, NAV3, NCOA7, NTF3, NXT1, PAK1IP1, PLAU, PLK2, PPIF, PTRH2, PTX3, RCAN1, RGS20, SCG5, SRSF3, STC2, TNFRSF11B, TRIM16, TSLP
Column: 1471-2121-9-6.nxml--Unnamed_2

Genes (20): AMIGO2, BCL6, BDNF, BTG1, CCL2, CCND1, CCNG2, FST, G0S2, GABPB2, IGFBP5, KIF1B, KLF6, KLHL24, PLAU, PTX3, RGS20, STC2, TXNIP, ZBTB1
Column: 1471-2121-9-6.nxml--Unnamed_0

Genes (16): AMIGO2, BDNF, CCL2, CCND1, EDN1, F3, FST, G0S2, GABPB2, IGFBP5, IL7R, MAT2A, PLAU, PTX3, RGS20, STC2
Column: 1471-2121-9-6.nxml--Gene

Paper: PMC2268685
